Paper: PMC11906350 (part 3 of 5)
Source: Rummagene, which extracts columns of genes from supplementary tables. Genes are given as human symbols even where the study used another organism, and not in the table's order.

Column: 41588_2025_2096_MOESM4_ESM.xlsb-Table_15-Unnamed_4
Genes (1017): ABCA7 ABCC3 ABHD12 ABO ABT1 ACAA1 ACAD8 ACADM ACADVL ACAT1 ACBD6 ACD ACOT2 ACOX1 ACP1 ACP5 ACP6 ACRBP ACSM3 ACTA2 ACYP2 ADA ADA2 ADAM15 ADAM8 ADD1 ADGRE1 ADGRE2 ADGRE5 ADGRG1 ADI1 AFAP1 AFF1 AFMID AGAP4 AGER AHNAK AHSP AIF1 AIP AKAP7 AKR1A1 ALAD ALDH3B1 ALKBH3 ALOX5 AMPD3 ANGPT1 ANKRD11 ANPEP ANTXR2 ANXA1 ANXA11 ANXA2 ANXA4 ANXA5 AOC1 AP1G2 APBB1IP APEX1 APLP2 APMAP APOBEC3G APOBR APOL1 APOL3 APPL2 APRT AQP10 ARFIP1 ARG1 ARHGAP17 ARSA ARSB ASAH1 ASGR2 ASL ASPH ASPSCR1 ASRGL1 ATF6 ATF6B ATG16L1 ATP13A1 ATP5IF1 ATP8B2 ATRAID ATRN ATXN3 AZU1 B3GAT3 B3GLCT B3GNT2 B3GNT8 BAG6 BAIAP2 BANK1 BAX BCAT2 BCL2L11 BET1L BIN1 BIN2 BIRC2 BIRC6 BLMH BLNK BLVRB BNIP3L BPGM BPI BRK1 BSG BST1 BTN2A1 BTN2A2 BTN3A1 BTN3A2 BTN3A3 BTNL8 BUD13 C19orf53 C1RL C2CD2L CA1 CABIN1 CAD CALCOCO1 CALCOCO2 CALR CAMKK1 CAMTA2 CANT1 CAPG CARD9 CARHSP1 CASP1 CASP8 CASP9 CASS4 CAT CC2D1A CCDC126 CCDC57 CCDC88B CCL3 CCL4 CCL5 CCM2 CCR3 CD101 CD14 CD160 CD164 CD177 CD200 CD22 CD226 CD27 CD300A CD300C CD300E CD300LF CD33 CD36 CD4 CD40 CD46 CD48 CD55 CD6 CD7 CD74 CD84 CD86 CD8A CD93 CDA CDC42SE2 CDH23 CDK10 CDK12 CEACAM1 CEACAM8 CEBPB CEMIP2 CEP20 CERS4 CES1 CFD CHCHD2 CHD3 CHI3L1 CHIT1 CHLSN CHMP1A CHMP6 CHPT1 CHST11 CHST15 CLC CLEC12A CLEC1B CLEC4C CLEC4D CLEC7A CLSTN3 CMBL CMPK1 CNDP2 CNN2 CNPY3 COL18A1 COL6A2 COMT COPS3 COQ8B CORO1A CORO1B CPNE1 CPPED1 CPQ CPTP CPVL CR1 CRADD CRAT CRELD2 CRIP2 CRYZ CSF2RB CSF3R CSGALNACT2 CSK CST3 CST7 CSTB CTBS CTC1 CTSB CTSC CTSH CTSL CTSS CTSZ CXCL16 CYB5A CYB5R2 CZIB DARS1 DBI DBN1 DBNL DCXR DDHD2 DDR1 DECR1 DEF8 DGAT2 DGCR6L DGUOK DHX58 DNAJA4 DNAJB2 DNAJB6 DNAJC21 DNAJC6 DNM1 DNPEP DNPH1 DNTTIP1 DPEP2 DPP4 DPP7 DPY30 DPYD DRC8 DUT DXO DYNLL2 DYNLT1 EBAG9 ECE1 ECH1 ECI1 ECI2 EFCAB14 EFHD2 EHBP1L1 EIF4E2 ENDOG ENGASE ENO3 ENOSF1 ENTPD1 ENTPD2 ENTPD5 ENTPD6 EPHB1 EPHX2 ERAP1 ERLEC1 ERMAP ERN1 ERO1B ESAM ESYT2 ETFA F5 FADS2 FAIM FAM153A FAS FBP1 FCAR FCER2 FCGR2A FCGR2B FCGR3A FCGR3B FCMR FCN1 FCRL1 FCRL2 FCRL3 FCRL6 FDFT1 FES FGD3 FGR FHIT FIS1 FKBP2 FLOT1 FNTA FOLR3 FSTL3 FURIN FUT8 FXYD5 GAA GALNT10 GATAD2A GBP1 GBP2 GCA GDI2 GGT5 GIMAP8 GLIPR1 GLIPR2 GLO1 GLRX GLRX3 GLUL GM2A GMFG GMPR GMPR2 GNLY GNPDA1 GNPTG GOLGA3 GOT2 GPANK1 GPBP1L1 GPCPD1 GPSM3 GRAMD1C GRB2 GRHPR GRINA GRK5 GRSF1 GSDMB GSDMD GSN GSS GSTM4 GSTO1 GSTZ1 GTF2B GTF3C2 GUK1 GUSB GYPE GZMA GZMB GZMH H2AC6 H2BC11 H2BC4 H2BC5 HACL1 HAGH HAL HCLS1 HDDC2 HDGF HDGFL2 HEBP1 HECTD4 HEG1 HELLS HGF HIBCH HINT1 HLA-A HLA-B HLA-C HLA-DQB2 HLA-DRB1 HLA-DRB5 HLA-E HMBS HMOX2 HP HPD HPS1 HPSE HS1BP3 HSD17B14 HSF1 HSP90B1 HSPB1 HTATIP2 ICAM1 ICAM2 ICAM3 IDI1 IDUA IFI16 IFIT3 IFNGR1 IFNGR2 IFT172 IGF1R IGF2R IGSF8 IL11RA IL12RB1 IL15RA IL16 IL17RA IL18R1 IL18RAP IL1RAP IL2RB IL32 IL4R IL6R IL7R IMMT IMPA1 ING1 INPP5B INPP5D INSL3 INTS10 IRF1 IRF3 ISG15 ISL2 IST1 ITGAM ITGB2 ITGB7 ITPA IVD JAML JUND KBTBD2 KEL KIAA0319 KIFC2 KLF1 KLRB1 KLRD1 KLRF1 KMO KYAT3 LAG3 LAIR1 LAIR2 LAMTOR4 LAP3 LCP1 LDLRAP1 LGALS1 LGALS2 LGALS3 LGALS8 LGALS9 LGMN LHPP LILRA2 LILRA5 LILRA6 LILRB1 LILRB2 LILRB3 LIPC LIPN LITAF LLGL2 LMNB1 LPCAT2 LPP LRP10 LRP8 LRPAP1 LRRC14 LRRC25 LRRC32 LRRC37A2 LRRC40 LRRC8A LRRFIP1 LSP1 LST1 LTA LTB LTBP3 LTBP4 LTBR LUC7L3 LY9 LY96 LYL1 LYPLAL1 LYZ LZTFL1 M6PR MAF1 MAGOH MAGOHB MAN1A2 MAN2B2 MANBA MAP2K3 MAPK13 MAPK3 MARCHF8 MARCO MAX MBOAT7 MCF2L MCL1 MCM7 MDGA1 MED24 MFAP3L MFGE8 MFNG MGAM MGAT4B MGLL MGMT MICALL2 MICB MILR1 MINK1 MITD1 MKNK1 MMAB MMP9 MNDA MPHOSPH8 MPO MRI1 MROH6 MRPL18 MRPL28 MTHFSD MTIF3 MTRF1L MX1 MXRA7 MYO9B NAAA NADK NAE1 NAGK NAGPA NAP1L4 NAPG NAPRT NASP NBN NCAPH2 NCF1 NCF2 NCOA4 NCR1 NCR3 NDE1 NDEL1 NDST1 NDUFA3 NECTIN2 NEXN NFATC1 NFE2 NFKB1 NFU1 NHERF1 NIBAN2 NINJ1 NIT1 NLRP12 NME3 NME4 NMI NMRAL1 NMRK1 NMT1 NPC2 NPDC1 NPIPA1 NPIPA5 NPIPB13 NPL NQO1 NQO2 NRM NSFL1C NSMAF NT5C NT5C2 NT5C3A NT5C3B NT5M NUCB1 NUCB2 NUDCD3 NUDT2 NUDT5 NUMB NUP85 NUTF2 OAS1 OASL OCLN OGA OGFR OLFM1 ORM1 ORMDL3 OSCAR P4HB PADI2 PADI4 PAG1 PAM PARD3 PARK7 PARP1 PARP10 PARP14 PAXX PBXIP1 PCMT1 PCNP PCSK7 PCYT1A PDAP1 PDCD1 PDCD5 PDCD6IP PDK1 PDLIM1 PDLIM5 PDXDC1 PDZK1IP1 PEAR1 PECAM1 PEPD PEX14 PEX6 PF4V1 PFAS PFKFB2 PFKM PGLS PHPT1 PHYKPL PI16 PI3 PIK3AP1 PIKFYVE PILRA PINK1 PITPNM1 PLA2G7 PLAUR PLB1 PLCB2 PLD3 PLEC PLEKHO1 PLPBP PLXDC1 PLXNB2 PLXND1 PMM2 PNKP PNP POLM POLR2E POR PPA2 PPCDC PPCS PPDPF PPID PPIE PPM1F PPM1G PPM1K PPP1R11 PPP1R18 PPP2R5A PPP6R1 PPT1 PRCP PRDX1 PRDX5 PRDX6 PREP PRKAB1 PRKCD PRKCSH PRKD2 PRMT2IP PRMT7 PROK2 PRPSAP2 PRRC2A PSAP PSMA4 PSMB4 PSME2 PSMG4 PSRC1 PSTPIP1 PTER PTK2B PTPRC PTPRJ PVALB PYGL PYROXD2 QPCT QSOX1 R3HDM4 RABEP1 RABEPK RABGAP1L RABGGTB RAD23A RALB RASGRP2 RASSF2 RBM42 RBMS2 RBP7 RECQL REEP4 RELB RELT REPS1 RER1 REXO2 REXO4 RILPL2 RMDN1 RNASE2 RNASE6 RNF149 RNF168 RNPEP RNPS1 RP9 RPA1 RPA2 RPE RPIA RPL13 RPL14 RPN1 RPS6KB2 RPS9 S100A10 S100A12 S100A4 S100P SAMD9L SAT2 SAXO6 SCAMP2 SCAMP3 SCAPER SCP2 SCPEP1 SDCBP SDCCAG8 SEC31B SECTM1 SELL SELP SELPLG SEMA4A SEMA4D SEPTIN1 SEPTIN9 SERGEF SERPINA1 SERPINB1 SERPINB6 SERPINB8 SERPINE2 SERPINF1 SERPING1 SGF29 SGSH SH2B1 SH2D3C SH3GLB2 SHARPIN SHISA5 SHMT1 SIDT2 SIGLEC1 SIGLEC10 SIGLEC12 SIGLEC7 SIGLEC9 SIRPA SIRPG SIRT5 SLA2 SLAMF7 SLC12A7 SLC12A9 SLC16A3 SLC22A4 SLC22A5 SLC25A26 SLC33A2 SLC67A1 SLMAP SLPI SMAD2 SMAP1 SMARCA4 SMPD1 SMPDL3A SNCA SNRPA SNUPN SNX1 SNX17 SOAT1 SOD1 SPAG1 SPATA20 SPATA2L SPATA33 SPINT2 SPOCK2 SPON2 SPP1 SRA1 SRGN SSBP4 ST3GAL1 ST3GAL4 ST3GAL6 ST6GAL1 ST8SIA1 STAMBP STARD3 STAT6 STAU1 STX4 STX8 SUCLG2 SUGP1 SULT1A1 SUMF1 SUMF2 SURF1 SWAP70 SYK TACC3 TAF6 TAL1 TALDO1 TANGO2 TANK TAPBP TBC1D13 TBC1D17 TBC1D23 TCF25 TCL1A TCTN3 TDP1 TDRKH TESC TFPT TGFB1 TGFBI TGFBR2 TGOLN2 THEM4 THUMPD1 TIGIT TIMM10 TIMP2 TKT TLE5 TLR1 TMC4 TMEM116 TMEM158 TMEM176A TMEM176B TMEM229B TMEM230 TMEM258 TMEM259 TMEM70 TMEM9 TNFAIP2 TNFAIP3 TNFAIP6 TNFAIP8 TNFRSF10A TNFRSF10B TNFRSF10C TNFRSF14 TNFRSF1A TNFRSF1B TNFSF13B TNFSF14 TNFSF8 TNK2 TNRC6A TOP3A TOR1AIP1 TOR2A TPK1 TPM4 TPMT TPP1 TPST2 TREM1 TRIM21 TRIM26 TRIM27 TRIM4 TRIM40 TRIM56 TRIM58 TRMT1 TRMT2A TRMU TSC22D1 TSC22D4 TTC16 TTC38 TUFM TXN TXNDC15 TXNRD1 TXNRD2 TYMP UBAC1 UBXN4 UGDH UPP1 UROS USP15 USP8 VAMP5 VAMP8 VAT1 VAV1 VEGFB VMO1 VNN2 VPS37A VPS9D1 VSIR VSTM1 WARS1 WASHC2C WASHC3 WBP2 WDR1 WDR81 WHR1 XRCC4 YJU2B YWHAB ZBP1 ZBTB16 ZBTB17 ZDHHC19 ZFAND1 ZFP90 ZFYVE19 ZNF117 ZNF592 ZSCAN21 ZYX

Column: 41588_2025_2096_MOESM4_ESM.xlsb-Table_16-Unnamed_3
Genes (2465): A1BG A2M AAMDC ABCA1 ABCA7 ABCC1 ABCC2 ABCC3 ABCC4 ABCD4 ABCG2 ABHD1 ABHD12 ABHD14B ABLIM3 ABO ABT1 ACAA1 ACAD8 ACADM ACADS ACADVL ACAP2 ACAT1 ACAT2 ACBD6 ACBD7 ACCSL ACD ACE ACHE ACOT1 ACOT13 ACOT2 ACOT4 ACOT7 ACOX1 ACP1 ACP5 ACP6 ACRBP ACSM3 ACTA2 ACVRL1 ACY3 ACYP1 ACYP2 ADA ADA2 ADAM10 ADAM12 ADAM15 ADAM22 ADAM23 ADAM8 ADAM9 ADAMTS13 ADAMTS4 ADAMTS5 ADAMTSL4 ADAMTSL5 ADD1 ADGRA3 ADGRB3 ADGRD1 ADGRE1 ADGRE2 ADGRE5 ADGRG1 ADH5 ADI1 ADM2 ADORA2A ADPRM AFAP1 AFF1 AFF3 AFG2B AFMID AGA AGAP4 AGER AGFG2 AGMAT AGPAT1 AGRN AHCY AHNAK AHSP AIF1 AIF1L AIP AK1 AKAP12 AKAP7 AKR1A1 AKR1C1 AKR1C3 AKR1E2 AKR7A3 ALAD ALCAM ALDH1A1 ALDH2 ALDH3B1 ALDH4A1 ALDH5A1 ALDH6A1 ALDH7A1 ALDH8A1 ALDH9A1 ALDOC ALKBH3 ALMS1 ALOX15B ALOX5 ALPL AMFR AMIGO1 AMIGO2 AMN AMPD3 AMY2B ANG ANGPT1 ANKMY2 ANKRD11 ANKRD27 ANKRD28 ANKRD40 ANKRD54 ANPEP ANTXR2 ANXA1 ANXA11 ANXA2 ANXA4 ANXA5 ANXA7 AOC1 AP1G2 AP3B1 AP4M1 APBB1IP APEX1 APLP2 APMAP APOBEC3G APOBR APOL1 APOL3 APP APPL2 APRT AQP10 ARB2A AREG ARFIP1 ARG1 ARG2 ARHGAP17 ARHGAP25 ARHGAP33 ARHGAP39 ARHGAP45 ARHGEF10 ARHGEF12 ARHGEF5 ARL2BP ARL3 ARL4D ARMC7 ARPC1B ARSA ARSB ARVCF ASAH1 ASAH2 ASF1A ASGR2 ASL ASPH ASPSCR1 ASRGL1 ATAT1 ATF6 ATF6B ATG16L1 ATG4C ATOX1 ATP10D ATP13A1 ATP1B1 ATP1B2 ATP5IF1 ATP5MF ATP8B2 ATP8B4 ATRAID ATRN ATXN3 AXL AZU1 B3GALT6 B3GAT3 B3GLCT B3GNT2 B3GNT5 B3GNT7 B3GNT8 B4GALT1 B4GALT6 B4GALT7 B4GAT1 BACC1 BACH1 BAG4 BAG6 BAIAP2 BAMBI BANK1 BAX BAZ1B BBOF1 BBS1 BCAM BCAT1 BCAT2 BCL2L11 BCL9 BCR BDH2 BET1L BFAR BGLAP BID BIN1 BIN2 BIRC2 BIRC6 BLMH BLNK BLOC1S6 BLVRB BMERB1 BMP1 BMP6 BNIP3L BOC BOLA1 BOLA3 BORCS6 BORCS7 BPGM BPHL BPI BPNT2 BRK1 BSG BST1 BTD BTN2A1 BTN2A2 BTN3A1 BTN3A2 BTN3A3 BTNL8 BUD13 BUD31 BZW1 C11orf68 C12orf43 C19orf53 C1QA C1QTNF6 C1RL C1orf116 C1orf198 C2 C2CD2L C3 C4A C4B C4BPA C4BPB C5 C6orf47 C8G C8orf82 CA1 CA11 CA12 CA13 CA2 CA4 CA6 CA8 CABIN1 CABP5 CACNB3 CAD CALCOCO1 CALCOCO2 CALR CALY CAMKK1 CAMTA2 CANT1 CAPG CAPN1 CAPN2 CAPS CARD9 CARHSP1 CASKIN2 CASP1 CASP10 CASP3 CASP7 CASP8 CASP9 CASS4 CAT CBL CBR1 CBR3 CBS CC2D1A CCDC126 CCDC134 CCDC159 CCDC163 CCDC17 CCDC57 CCDC6 CCDC88B CCDC9B CCHCR1 CCL23 CCL3 CCL4 CCL5 CCM2 CCN3 CCNH CCNT2 CCR3 CCS CCT6A CD101 CD109 CD14 CD160 CD163 CD164 CD177 CD1C CD200 CD200R1 CD207 CD209 CD22 CD226 CD244 CD27 CD274 CD276 CD28 CD2AP CD2BP2 CD300A CD300C CD300E CD300LF CD302 CD33 CD36 CD38 CD4 CD40 CD46 CD48 CD5 CD55 CD59 CD6 CD68 CD7 CD72 CD74 CD79B CD80 CD83 CD84 CD86 CD8A CD93 CDA CDC123 CDC27 CDC37 CDC42SE2 CDCP1 CDH1 CDH2 CDH23 CDH5 CDH6 CDHR1 CDHR5 CDK10 CDK12 CDKN1A CDKN2D CDON CEACAM1 CEACAM19 CEACAM21 CEACAM6 CEACAM8 CEBPB CELSR2 CEMIP2 CEP112 CEP152 CEP170 CEP20 CEP43 CEP68 CEP85 CEP89 CERS4 CERT1 CES1 CES2 CETN3 CETP CFD CFH CFL2 CGREF1 CHAC2 CHCHD10 CHCHD2 CHD3 CHD7 CHGB CHI3L1 CHI3L2 CHIT1 CHKB CHL1 CHLSN CHMP1A CHMP2B CHMP3 CHMP6 CHPT1 CHRNA5 CHST11 CHST12 CHST15 CIMAP1B CKAP4 CLC CLEC10A CLEC11A CLEC12A CLEC1A CLEC1B CLEC4A CLEC4C CLEC4D CLEC4G CLEC6A CLEC7A CLGN CLIC5 CLIP2 CLN3 CLN5 CLSTN3 CLYBL CMBL CMPK1 CNDP2 CNN1 CNN2 CNNM2 CNOT3 CNP CNPY3 CNPY4 CNRIP1 COBLL1 COCH COL10A1 COL11A2 COL15A1 COL18A1 COL6A1 COL6A2 COLEC12 COLGALT1 COLQ COMMD1 COMT COPS3 COPS6 COQ6 COQ8B CORO1A CORO1B COXFA4L3 CPAP CPM CPNE1 CPOX CPPED1 CPQ CPS1 CPT1B CPT2 CPTP CPVL CPXM1 CPXM2 CR1 CR2 CRACR2A CRADD CRAT CREB3L4 CREG1 CRELD1 CRELD2 CRIM1 CRIP2 CRISP2 CRISP3 CRISPLD2 CRTAM CRYZ CSF1R CSF2RB CSF3R CSGALNACT2 CSK CSNK2B CST3 CST7 CSTB CTBS CTC1 CTRC CTSA CTSB CTSC CTSD CTSE CTSF CTSH CTSL CTSO CTSS CTSZ CUL7 CUTC CWC15 CXCL1 CXCL11 CXCL16 CXCL5 CXCL6 CXCL8 CXCL9 CYB5A CYB5R2 CYC1 CYTL1 CZIB DAPK2 DAPP1 DARS1 DBI DBN1 DBNL DCTN1 DCTPP1 DCXR DDAH1 DDAH2 DDHD2 DDO DDOST DDR1 DDTL DECR1 DECR2 DEF8 DGAT2 DGCR6L DGUOK DHODH DHRS4L2 DHTKD1 DHX58 DKK3 DLK1 DLK2 DLL1 DNAJA4 DNAJB1 DNAJB11 DNAJB12 DNAJB14 DNAJB2 DNAJB4 DNAJB6 DNAJC16 DNAJC17 DNAJC21 DNAJC27 DNAJC30 DNAJC6 DNASE2 DNLZ DNM1 DNMBP DNPEP DNPH1 DNTTIP1 DOC2B DOCK7 DOK2 DPEP2 DPF2 DPP4 DPP7 DPY30 DPYD DRAXIN DRC4 DRC8 DSC2 DSG2 DSG3 DTD2 DTNB DTX3 DTYMK DUS2 DUSP28 DUT DXO DYNC1LI2 DYNLL2 DYNLT1 EBAG9 EBI3 ECE1 ECH1 ECHDC3 ECHS1 ECI1 ECI2 ECM1 EDAR EDC4 EEF1D EFCAB14 EFHD2 EFNA1 EFNA4 EGF EGLN2 EHBP1 EHBP1L1 EHD3 EIF1AD EIF2AK3 EIF2B3 EIF2B4 EIF3CL EIF4E2 ELAC1 ELANE ELL ELMO3 ELOA EMILIN1 ENDOG ENG ENGASE ENO3 ENOSF1 ENPP2 ENPP5 ENTPD1 ENTPD2 ENTPD5 ENTPD6 ENTR1 EPB41L2 EPHA1 EPHA4 EPHB1 EPHB2 EPHB4 EPHB6 EPHX2 EPOR EPPK1 EPS8L2 ERAP1 ERAP2 ERI2 ERLEC1 ERMAP ERN1 ERO1B ESAM ESD ESYT2 ETFA ETFDH EVA1C EVI5 EVL EXOC7 EZR F11R F12 F2R F5 F7 FAAH FABP4 FABP5 FADD FADS1 FADS2 FAH FAHD1 FAIM FAM13A FAM153A FAM161B FAM171B FAM177A1 FAM20A FAM219B FAM234B FAM3B FAM3C FAM3D FANCA FARSA FAS FASLG FASN FBLN2 FBLN5 FBP1 FBXL20 FBXO4 FBXO41 FBXO45 FCAR FCER1A FCER2 FCGR2A FCGR2B FCGR3A FCGR3B FCMR FCN1 FCRL1 FCRL2 FCRL3 FCRL5 FCRL6 FCRLB FDFT1 FDX1 FDX2 FEN1 FES FGD3 FGF2 FGFBP2 FGFBP3 FGFR1 FGFR2 FGFR4 FGFRL1 FGL2 FGR FHIT FIS1 FKBP1B FKBP2 FKBP4 FKBP7 FKBP9 FLII FLOT1 FLT1 FLT4 FMO4 FMOD FNIP2 FNTA FOLR3 FOXJ2 FST FSTL1 FSTL3 FTCD FUCA1 FUOM FURIN FUT8 FXYD5 FZD9 G3BP1 GAA GABARAPL2 GAL3ST4 GALNT10 GALNT2 GALNT3 GALNT5 GALNT7 GAMT GATAD2A GATD3 GATM GBGT1 GBP1 GBP2 GBP6 GCA GCDH GCH1 GCHFR GCNT1 GCNT2 GCOM1 GDF15 GDF7 GDI2 GET3 GFAP GFER GFRA2 GGA3 GGACT GGCT GGH GGPS1 GGT1 GGT5 GIMAP5 GIMAP7 GIMAP8 GIPC2 GIPC3 GLB1 GLB1L2 GLB1L3 GLCE GLIPR1 GLIPR2 GLO1 GLRX GLRX3 GLRX5 GLUL GM2A GMDS GMFB GMFG GMPR GMPR2 GNLY GNMT GNPDA1 GNPDA2 GNPNAT1 GNPTG GNRH2 GNS GOLGA3 GOLM1 GOLM2 GORASP2 GOT2 GP1BA GP6 GPA33 GPANK1 GPBP1L1 GPC1 GPC2 GPCPD1 GPNMB GPRC5C GPSM3 GPT GPX7 GRAMD1C GRAP GRB10 GRB2 GRHPR GRINA GRK5 GRN GRSF1 GSDMA GSDMB GSDMD GSN GSS GSTA1 GSTM1 GSTM2 GSTM3 GSTM4 GSTO1 GSTP1 GSTZ1 GTF2B GTF2H1 GTF3C2 GUK1 GUSB GXYLT1 GYPA GYPE GYS1 GZMA GZMB GZMH GZMK GZMM H1-2 H1-6 H2AC11 H2AC15 H2AC6 H2BC11 H2BC12 H2BC15 H2BC4 H2BC5 H2BC6 H2BC7 H2BC8 H2BC9 H3C1 H3C2 H3C6 H4C12 H4C3 H4C4 H4C5 H6PD HACL1 HADH HAGH HAL HAUS5 HAVCR1 HAVCR2 HCLS1 HDAC10 HDDC2 HDGF HDGFL2 HDGFL3 HDHD2 HEBP1 HECTD4 HEG1 HELLS HERPUD1 HEXB HEXIM2 HFE HGD HGF HHEX HIBCH HID1 HIF1AN HINT1 HIP1 HIP1R HLA-A HLA-B HLA-C HLA-DQB2 HLA-DRB1 HLA-DRB5 HLA-E HLA-F HLA-G HMBS HMG20B HMOX1 HMOX2 HMSD HNMT HNRNPUL2 HOMER2 HOOK2 HP HPCAL1 HPD HPGDS HPS1 HPSE HS1BP3 HS6ST1 HSBP1 HSD17B12 HSD17B14 HSF1 HSP90B1 HSPA1A HSPA1L HSPA5 HSPB1 HSPBAP1 HSPBP1 HSPG2 HTATIP2 HYAL1 HYAL3 HYOU1 ICAM1 ICAM2 ICAM3 ICAM5 ICOSLG IDI1 IDO1 IDO2 IDUA IFI16 IFI30 IFIT3 IFNAR1 IFNGR1 IFNGR2 IFT172 IGF1R IGF2R IGFBP2 IGFBP3 IGFBP6 IGFBP7 IGFLR1 IGLL1 IGSF8 IKZF3 IL10 IL10RB IL11RA IL12RB1 IL15RA IL16 IL17RA IL17RB IL18 IL18BP IL18R1 IL18RAP IL19 IL1R1 IL1R2 IL1RAP IL1RN IL23R IL27RA IL2RA IL2RB IL31RA IL32 IL33R IL34 IL4R IL5RA IL6R IL6ST IL7 IL7R IMMT IMPA1 INCA1 ING1 INPP1 INPP5B INPP5D INSL3 INSR INTS10 IPCEF1 IRAG2 IRAK4 IREB2 IRF1 IRF3 ISG15 ISL2 ISOC1 IST1 ITGA2 ITGAL ITGAM ITGAV ITGB2 ITGB5 ITGB7 ITIH4 ITLN1 ITPA IVD JAM2 JAM3 JAML JPT2 JUNB JUND KANK2 KBTBD2 KCNAB2 KDM5A KEL KIAA0319 KIF1C KIF26A KIF2C KIFBP KIFC2 KIR2DL3 KIR2DL4 KIR3DL1 KIR3DL2 KIRREL3 KL KLC1 KLC4 KLF1 KLHDC7B KLHL27 KLK1 KLK14 KLKB1 KLRB1 KLRD1 KLRF1 KLRK1 KMO KMT2B KREMEN1 KRT5 KRTCAP3 KYAT1 KYAT3 KYNU LACTB LAG3 LAIR1 LAIR2 LAMP1 LAMP3 LAMTOR4 LANCL1 LAP3 LARGE1 LAT LAT2 LCP1 LDHA LDHC LDLR LDLRAP1 LEAP2 LEFTY2 LENG1 LEP LEPR LGALS1 LGALS2 LGALS3 LGALS3BP LGALS4 LGALS8 LGALS9 LGALSL LGMN LHPP LIF LILRA2 LILRA4 LILRA5 LILRA6 LILRB1 LILRB2 LILRB3 LILRB4 LILRB5 LIN52 LIPC LIPN LITAF LLGL2 LMAN2 LMAN2L LMF2 LMNB1 LOC400499 LONP1 LOXL3 LPCAT2 LPL LPP LRCH4 LRG1 LRIG1 LRP10 LRP8 LRPAP1 LRRC14 LRRC24 LRRC25 LRRC32 LRRC37A2 LRRC40 LRRC41 LRRC75B LRRC8A LRRFIP1 LRRN1 LSP1 LST1 LTA LTA4H LTB LTBP2 LTBP3 LTBP4 LTBR LTF LUC7L3 LXN LY75 LY75-CD302 LY9 LY96 LYAR LYL1 LYN LYPD3 LYPLAL1 LYRM1 LYSMD3 LYVE1 LYZ LZIC LZTFL1 M6PR MAD1L1 MAF1 MAGI2 MAGOH MAGOHB MAMSTR MAN1A2 MAN1C1 MAN2B2 MANBA MANEA MANF MANSC1 MAP2 MAP2K1 MAP2K3 MAPK12 MAPK13 MAPK3 MAPK9 MAPKAPK2 MAPRE2 MARCHF8 MARCO MARK2 MAST1 MATN2 MAX MBLAC1 MBOAT7 MC1R MCAM MCEMP1 MCF2L MCFD2 MCL1 MCM6 MCM7 MDGA1 MEA1 MECR MED1 MED24 MELTF MEMO1 MEPCE MET METAP1D MFAP3L MFGE8 MFNG MFSD2B MGAM MGAM2 MGAT2 MGAT4B MGLL MGMT MGP MIA MICA MICALL2 MICB MIEF2 MIF MIF4GD MIGA2 MILR1 MINDY1 MINK1 MITD1 MKNK1 MLEC MMAB MMACHC MME MMP1 MMP19 MMP9 MNDA MOCS2 MPDU1 MPHOSPH8 MPI MPO MPP2 MPPED2 MPST MPV17L MRC1 MRE11 MREG MRI1 MROH6 MRPL18 MRPL28 MRPL38 MSH4 MSLN MSR1 MSRA MST1 MTDH MTHFD1 MTHFD2 MTHFS MTHFSD MTIF3 MTR MTRF1L MTSS1 MTSS2 MTUS1 MUC16 MUTYH MVD MX1 MXRA7 MYADM MYCL MYDGF MYH3 MYO9B MYZAP NAA80 NAAA NAALAD2 NADK NADK2 NAE1 NAGA NAGK NAGLU NAGPA NANS NAP1L4 NAPG NAPRT NASP NAXE NBN NBPF3 NCAM1 NCAPH2 NCF1 NCF2 NCOA4 NCR1 NCR3 NCS1 NDE1 NDEL1 NDRG3 NDRG4 NDST1 NDUFA3 NDUFV1 NECAP2 NECTIN1 NECTIN2 NEGR1 NEIL2 NELL2 NEO1 NETO1 NEU1 NEXN NF1 NFATC1 NFATC3 NFE2 NFKB1 NFKBIE NFU1 NHEJ1 NHERF1 NHLRC3 NIBAN2 NID1 NINJ1 NIPSNAP2 NIPSNAP3B NIT1 NIT2 NLGN2 NLRP12 NME1-NME2 NME2 NME3 NME4 NMI NMNAT1 NMRAL1 NMRK1 NMT1 NMT2 NOMO1 NOTCH1 NOTCH4 NPC2 NPDC1 NPHP3 NPIPA1 NPIPA5 NPIPB11 NPIPB12 NPIPB13 NPL NPTX1 NPTX2 NPTXR NQO1 NQO2 NRBP1 NRBP2 NRCAM NRM NRP1 NRP2 NSFL1C NSMAF NT5C NT5C2 NT5C3A NT5C3B NT5E NT5M NTAN1 NTN5 NTNG1 NTRK2 NUB1 NUCB1 NUCB2 NUDCD3 NUDT1 NUDT12 NUDT15 NUDT19 NUDT2 NUDT5 NUDT8 NUDT9 NUMB NUMBL NUP188 NUP43 NUP85 NUTF2 OAS1 OAS2 OASL OCLN OGA OGFR OLA1 OLFM1 OLFM4 OPLAH OPN3 OR2T33 OR2W3 ORM1 ORMDL3 OSCAR OXCT1 P4HA2 P4HB PADI2 PADI4 PAFAH2 PAG1 PAK1IP1 PAK4 PALM PAM PANK1 PAOX PAQR9 PARD3 PARK7 PARN PARP1 PARP10 PARP14 PARVA PATL2 PAWR PAXX PBLD PBXIP1 PC PCBD1 PCBD2 PCBP4 PCCB PCDH1 PCDH9 PCIF1 PCMT1 PCNA PCNP PCOLCE PCOLCE2 PCSK7 PCYOX1 PCYT1A PDAP1 PDCD1 PDCD1LG2 PDCD5 PDCD6 PDCD6IP PDE4A PDE5A PDGFC PDGFRA PDIA5 PDK1 PDLIM1 PDLIM5 PDLIM7 PDSS1 PDXDC1 PDXK PDZD2 PDZK1IP1 PEAR1 PECAM1 PECR PEPD PER1 PER3 PEX14 PEX6 PF4 PF4V1 PFAS PFKFB2 PFKM PFN1 PGD PGLS PGLYRP1 PGLYRP2 PGP PGPEP1 PHACTR2 PHGDH PHPT1 PHYHD1 PHYKPL PI16 PI3 PIANP PIEZO1 PIK3AP1 PIK3R3 PIKFYVE PILRA PILRB PINK1 PINLYP PITPNM1 PKD2L1 PKN3 PKNOX1 PKP2 PLA2G15 PLA2G7 PLAU PLAUR PLB1 PLCB2 PLCG2 PLD3 PLEC PLEK PLEKHH1 PLEKHM2 PLEKHO1 PLIN3 PLOD3 PLPBP PLSCR3 PLTP PLXDC1 PLXDC2 PLXNA4 PLXNB2 PLXNC1 PLXND1 PM20D1 PM20D2 PMM1 PMM2 PNKP PNLDC1 PNMA1 PNMA2 PNP PODXL2 POFUT3 POGLUT1 POGLUT3 POLI POLM POLR1H POLR2E POMC POMGNT2 PON2 POR PPA1 PPA2 PPCDC PPCS PPDPF PPID PPIE PPIH PPM1F PPM1G PPM1K PPME1 PPP1R11 PPP1R14A PPP1R16A PPP1R18 PPP1R35 PPP1R9B PPP2R5A PPP2R5D PPP4R4 PPP6R1 PPT1 PPT2 PRCP PRDX1 PRDX2 PRDX3 PRDX5 PRDX6 PREP PRKAB1 PRKCA PRKCD PRKCSH PRKD2 PRKG1 PRMT2IP PRMT7 PROC PROCR PROK2 PROS1 PRPF31 PRPSAP2 PRRC2A PRRT3 PRSS22 PRSS27 PRSS3 PRSS53 PRSS57 PRTN3 PSAP PSENEN PSMA4 PSMB1 PSMB10 PSMB4 PSMD3 PSMD5 PSMD9 PSME1 PSME2 PSMG3 PSMG4 PSPH PSRC1 PSTPIP1 PSTPIP2 PTCRA PTER PTGFRN PTGR1 PTGR2 PTGR3 PTK2B PTK6 PTK7 PTPA PTPN7 PTPRC PTPRCAP PTPRF PTPRJ PTPRM PTPRN2 PTPRS PTRH1 PVALB PVR PXDN PXDNL PXN PYCR3 PYGL PYROXD2 QDPR QPCT QPCTL QSOX1 QSOX2 R3HDM4 RAB11FIP3 RAB1A RAB2B RAB31 RAB35 RAB37 RAB3D RAB3IL1 RAB44 RAB4B RAB5A RAB6A RAB6B RABEP1 RABEP2 RABEPK RABGAP1L RABGGTB RAD23A RAD23B RAD51D RALB RANBP1 RAPGEF2 RASGRP2 RASSF2 RBKS RBM12 RBM4 RBM42 RBMS2 RBMXL1 RBP5 RBP7 RBPMS2 RCN1 RCOR1 RCVRN RDX RECK RECQL RECQL4 REEP4 REG4 RELB RELT REPS1 RER1 RETN REV3L REXO2 REXO4 RFK RGCC RGL4 RGMA RGMB RGS18 RHOC RHOF RHPN2 RIDA RILP RILPL2 RIOX1 RLN2 RMDN1 RNASE1 RNASE2 RNASE3 RNASE4 RNASE6 RNASET2 RNF103-CHMP3 RNF149 RNF168 RNF5 RNPEP RNPS1 ROBO1 ROR1 RP9 RPA1 RPA2 RPE RPIA RPL13 RPL14 RPL8 RPN1 RPP25 RPS6KB2 RPS9 RRAS RRN3 RSPO4 RTN4IP1 RWDD3 S100A10 S100A11 S100A12 S100A13 S100A3 S100A4 S100A9 S100P SACK1E SACK1G SAMD9L SAP25 SARDH SARS2 SAT2 SAXO6 SBK1 SBNO2 SCAMP2 SCAMP3 SCAMP5 SCAPER SCARB2 SCARF1 SCARF2 SCART1 SCD SCGB3A1 SCGB3A2 SCIN SCLY SCN4B SCO1 SCO2 SCP2 SCPEP1 SCRN1 SCUBE1 SDC1 SDC4 SDCBP SDCCAG8 SDK2 SDSL SEC22A SEC31A SEC31B SEC61A2 SECTM1 SELENOM SELL SELP SELPLG SEMA3C SEMA3G SEMA4A SEMA4D SEMA5A SEMA6B SEMA7A SEPHS2 SEPSECS SEPTIN1 SEPTIN11 SEPTIN8 SEPTIN9 SERGEF SERPINA1 SERPINB1 SERPINB6 SERPINB8 SERPINB9 SERPINC1 SERPINE1 SERPINE2 SERPINF1 SERPINF2 SERPING1 SERPINH1 SERPINI1 SET SETMAR SEZ6L SF3B3 SF3B4 SFRP1 SFTPB SFTPD SFXN2 SGF29 SGK3 SGSH SGSM3 SH2B1 SH2B3 SH2D3C SH3BGRL2 SH3BP1 SH3GLB2 SHARPIN SHF SHISA5 SHMT1 SHPK SHROOM1 SIDT2 SIGLEC1 SIGLEC10 SIGLEC12 SIGLEC14 SIGLEC5 SIGLEC6 SIGLEC7 SIGLEC9 SIRPA SIRPB1 SIRPG SIRT1 SIRT5 SKP2 SLA2 SLAMF6 SLAMF7 SLAMF8 SLC12A3 SLC12A4 SLC12A7 SLC12A9 SLC16A1 SLC16A10 SLC16A3 SLC1A4 SLC22A1 SLC22A16 SLC22A4 SLC22A5 SLC23A2 SLC25A11 SLC25A26 SLC27A2 SLC2A6 SLC2A9 SLC30A4 SLC30A6 SLC33A2 SLC36A1 SLC39A4 SLC44A5 SLC47A1 SLC4A1 SLC51A SLC60A2 SLC67A1 SLC6A12 SLC6A13 SLC6A19 SLC6A4 SLC7A11 SLC7A5 SLC7A6 SLC7A6OS SLC7A9 SLITRK5 SLMAP SLPI SLX1B SMAD1 SMAD2 SMAD5 SMAP1 SMARCA4 SMARCB1 SMCR8 SMOC2 SMPD1 SMPD3 SMPDL3A SMTN SNCA SNPH SNRPA SNUPN SNX1 SNX15 SNX17 SNX8 SOAT1 SOD1 SORBS1 SORD SORT1 SPACDR SPAG1 SPAG7 SPARC SPARCL1 SPATA20 SPATA2L SPATA33 SPATC1 SPC24 SPECC1L SPG7 SPHK2 SPINK2 SPINK8 SPINT1 SPINT2 SPOCK2 SPOCK3 SPON2 SPOUT1 SPP1 SPPL3 SPRING1 SPRYD4 SRA1 SRGN SRP14 SSBP4 SSC5D SSH3 SSNA1 ST13 ST20-MTHFS ST3GAL1 ST3GAL4 ST3GAL6 ST6GAL1 ST6GALNAC6 ST8SIA1 STAG3 STAMBP STARD3 STAT6 STAU1 STIM1 STK4 STMN1 STX12 STX4 STX7 STX8 STXBP1 SUB1 SUCLG2 SUGP1 SULT1A1 SULT1A2 SULT1A3 SULT2B1 SUMF1 SUMF2 SUMO2 SURF1 SURF6 SUSD1 SUSD4 SUSD5 SWAP70 SYK SYNE2 TACC3 TACSTD2 TAF6 TAGLN TAGLN2 TAL1 TALDO1 TANGO2 TANK TAPBP TAPBPL TAX1BP3 TBC1D13 TBC1D17 TBC1D23 TBCB TBCC TBCE TBL2 TCAP TCEA1 TCF25 TCL1A TCN1 TCN2 TCTN3 TDP1 TDRD12 TDRKH TEC TEF TEK TES TESC TESK2 TF TFF3 TFPI TFPI2 TFPT TFR2 TFRC TG TGFA TGFB1 TGFB2 TGFBI TGFBR1 TGFBR2 TGFBR3 TGM2 TGOLN2 THBD THBS3 THBS4 THEM4 THEM5 THOP1 THTPA THUMPD1 THYN1 TIE1 TIGAR TIGIT TIMM10 TIMP2 TIMP3 TIPE2 TIRAP TKT TLCD4 TLCD4-RWDD3 TLE5 TLR1 TLR3 TLR4 TLR6 TM4SF19 TMC4 TMED8 TMEM106A TMEM107 TMEM116 TMEM132A TMEM158 TMEM163 TMEM176A TMEM176B TMEM191B TMEM200A TMEM220 TMEM229B TMEM230 TMEM258 TMEM259 TMEM70 TMEM86B TMEM9 TMPRSS11E TMPRSS5 TNF TNFAIP2 TNFAIP3 TNFAIP6 TNFAIP8 TNFRSF10A TNFRSF10B TNFRSF10C TNFRSF11A TNFRSF12A TNFRSF13C TNFRSF14 TNFRSF19 TNFRSF1A TNFRSF1B TNFRSF9 TNFSF11 TNFSF12 TNFSF12-TNFSF13 TNFSF13 TNFSF13B TNFSF14 TNFSF8 TNIP1 TNK2 TNNI3 TNR TNRC6A TNXB TOMM40 TOMM40L TOP3A TOR1AIP1 TOR2A TOR3A TP53I3 TPI1 TPK1 TPM4 TPMT TPP1 TPSAB1 TPSB2 TPSD1 TPST1 TPST2 TRAF2 TRAPPC14 TRDMT1 TREM1 TREML1 TREML2 TRIAP1 TRIM21 TRIM25 TRIM26 TRIM27 TRIM3 TRIM38 TRIM39 TRIM4 TRIM40 TRIM5 TRIM56 TRIM58 TRIM64B TRIM8 TRIT1 TRMT1 TRMT2A TRMU TSC22D1 TSC22D4 TSEN34 TSEN54 TSG101 TST TTC16 TTC27 TTC38 TTF2 TUFM TUFT1 TWF1 TWSG1 TXN TXNDC12 TXNDC15 TXNL4B TXNRD1 TXNRD2 TYMP TYMS TYRO3 U2AF1L4 UBAC1 UBE2C UBE2F UBE2L6 UBLCP1 UBXN2B UBXN4 UGDH UGT2B17 ULBP3 ULK3 UNC119B UNG UPB1 UPF2 UPP1 UROD UROS USP1 USP15 USP28 USP6 USP8 UST UXS1 VAMP2 VAMP5 VAMP8 VASH1 VASN VAT1 VAV1 VCAM1 VCAN VCPKMT VEGFB VEGFC VIM VIT VMO1 VNN1 VNN2 VOPP1 VPS26B VPS28 VPS37A VPS4B VPS9D1 VSIG10 VSIR VSTM1 VTA1 VTI1A VTI1B VWA1 VWA7 VWF WARS1 WASF1 WASF3 WASHC2C WASHC3 WBP2 WDR1 WDR73 WDR81 WFDC1 WFIKKN1 WHR1 WNT9A WWP2 XCL1 XCL2 XRCC4 XXYLT1 YEATS4 YES1 YJU2 YJU2B YOD1 YWHAB ZBED11 ZBP1 ZBTB12 ZBTB16 ZBTB17 ZC3H3 ZCWPW1 ZDHHC12 ZDHHC19 ZFAND1 ZFAND4 ZFP90 ZFYVE19 ZG16B ZKSCAN1 ZKSCAN8 ZNF165 ZNF311 ZNF394 ZNF410 ZNF512 ZNF513 ZNF592 ZNF655 ZNF680 ZNF70 ZNF713 ZNF727 ZNF771 ZNF844 ZP3 ZPR1 ZSCAN12 ZSCAN16 ZSCAN21 ZSCAN23 ZSCAN26 ZYX
